Paper: PMC5423597 (part 1 of 3)
Gene lists read by software from the paper's tables and supplementary files (Rummagene). Names were converted to human gene symbols, whatever the organism studied; row order is not kept.

Column: pone.0176659.s013.xlsx-A_p-Value_0_1-Unnamed_0
Caption: G3 (n = 20) by Fisher’s exact test (p-values p<0.01 / Table A in **S13 File**)  A-C: enlist CNA genes based on Fisher’s exact test with p-values representing thresholds with p-values of <0.1; <0.01; <0.001). Columns enlisted are alike S2 File. D: enlists genes that distinguish Fuhrman G1 and G3 tumours of Patient Group 2. Subgroups are visualized by correlation matrix analysis (E). E: Hierarchical clustered heatmap of a correlation-matrix showing the correlation between HRO tumours based on CNA losses per gene specified by p-values below 0.1 (A). Three patient groups are determined. Four G3 tumours stratified by patient group 1 lead to gene set HRO286 (Fig 8, G, H). This correlation-matrix-analysis uses a modified weighted matrix: negative numbers still represent a loss and positive numbers a gain but instead of -1 and 1, numbers of HRO patients showing losses and gains of the same gene replaces the original numbers. Below the complete Heatmap is a reduced image referring to patient group 2 depicted in Fig 6 visualized only CNA genes that differ between Fuhrman G1 and G3 tumours of that subgroup (patient group 2). Corresponding CNA gene are enlisted in D. This correlation-matrix-analysis uses a modified weighted matrix: negative numbers still represent a loss and positive numbers a gain but instead of -1 and 1, numbers of HRO patients showing losses and gains of the same gene replaces the original numbers. F: Description of patients groups 1, 2, 3 determined in E. HRO tumour IDs are assigned to patient groups 1, 2, and 3 depicted in E. Four G3 tumours stratified by patient group 1 lead to gene set HRO286 (Fig 8, G, H). G: CNA genes selected based on a fisher's exact test with p-value <0.1 display identical CNAs in 4 HRO tumours G3_644, G3_537, G3_541, and G3_30. Gene groups (Column AY) are determined by hierarchical clustering. This table displays the exact data of Fig 8.H: CNA genes describing individual gene groups are documented in a different format. Gene groups are visualized in the manuscript Fig 8. Data are enlisted in G.(XLSX)  Click here for additional data file
Genes (757): CACNA1D, PTGDR, SLC30A5, PBX3, JAGN1, CTDSPL, MRPS33, CMTM8, CDKN3, CDHR4, PDE7A, CRH, RPRD2, CLASP2, TEX264, TNIK, OSBPL10, ALG9, FBXL2, RPS6, ZNF660, PIGX, GABRD, CMTM7, CAPN7, GASK1A, CRIPTO, URM1, HRH1, NEK4, UBE2E1, TRANK1, EMP1, GABRR1, PPM1A, CDH17, PLCB3, TMEM65, CLDN15, XRCC3, RPTOR, LPP, FANCD2OS, PALM2AKAP2, SUSD5, TRMT61A, EOMES, PIK3C2G, IQSEC1, EAF1, ZNF831, GPR37, FOXD4, TRPT1, NOC4L, OR2T35, ARHGEF5, NDUFA5, CTNNAL1, SLC38A6, PHTF2, CERCAM, BRME1, SMIM14, MED6, ERCC8, NDFIP1, CIMIP7, WNT7A, LRRC2, CSPG5, SACM1L, NUDT22, ACKR2, SMOX, GPX2, SLC25A40, RPL10L, BAALC, GNAI2, PBRM1, PLEKHO1, SLC6A1, BAP1, SETD5, CERS4, ITPR1, SRGAP2B, TBX15, IFRD2, PLN, AMDHD2, PPP1R13B, CYP8B1, RAF1, NUP210, PLCL2, LARS2, VGLL4, GRHPR, PNRC1, PAK2, ATG7, IQCJ, COMMD7, IP6K2, GNAT1, IQCF5, ASZ1, SVOPL, SMOC1, SWI5, MON1A, CSRNP1, PPARG, PRPF3, CCR3, NBEAL2, SLC27A4, DNASE1L3, ITGA9, NCOA3, ZBTB34, FANCD2, FMC1-LUC7L2, ZFYVE21, TBC1D24, ZNF292, PKIA, RHOA, METTL17, TCTA, GPX4, TGM5, KIAA0232, MKRN2OS, NAMPT, SH3BP5, GALNT9, FSCN3, GZMB, CCK, GPBP1, XIRP1, SLC37A3, RBBP4, NAPEPLD, TRAPPC6B, UTP6, TSLIG1, FRMD6, BFAR, RNASE10, TRIM71, SLC49A3, AHCYL2, PLEKHF2, TNNC1, TBC1D5, AMT, PTH1R, SBNO1, LAMB2, PPIL6, COL4A2, RDH11, ARG2, CCR8, PARN, GARIN1B, EIF1B, TSEN2, SLC6A11, COQ4, RBM38, GPR132, PFKFB4, NR6A1, AZI2, NACC2, CKB, FAM180A, OR4K1, CENPH, RPL15, SUZ12, C7, ZBED8L, GALC, SLC38A3, CCDC71, RAD17, SATB1, ZKSCAN7, MEST, SPINK8, USP19, ARPC1A, TERT, RNF4, ZBTB8A, TMEM41B, COL6A2, SCN11A, TRIP11, RBM47, CYP2S1, SEMA3B, OR2T11, GOLGA4, SNRK, NLGN1, KDM2B, PTPN2, ZNF385D, DDX51, CRYAB, UQCC5, EFHB, PTBP3, DCP1A, MAX, RPH3A, STIMATE, NT5E, TTLL3, GPC6, PDE12, PIP4P2, TEDC2, ZNF44, ZNG1A, ATP6V0A4, CIDEC, UBA7, FLRT2, PIGH, CPNE9, SFMBT1, SOAT2, ZNF197, LMBRD1, POTEM, TCAIM, PPM1M, STAC, ENTPD3, IFT56, DIXDC1, ARF4, SLC25A38, MOBP, ELF3, GMPPB, RPUSD3, ZNF502, VHL, CNTRL, GCC1, RBM6, OR2T34, QRSL1, TWF2, EDEM1, BRPF1, SYT11, PLK5, SLC6A19, SUMF1, ADAM20, TRMT112, ASPH, CSAD, HDAC11, TKT, ODF2, DNAH1, PDHB, ATF7, CRTAP, TET1, SYTL3, MAST4, COL7A1, TRNT1, WDR48, TRHR, ZNF212, NKTR, ARPC4, KLHDC8B, TMEM60, OGG1, GLB1, ZCWPW2, LHX2, DYNC1LI1, RTN4IP1, POT1, CTNNB1, KIF24, APEH, NR1D2, KCTD6, GORASP1, ZFYVE28, CBLL1, OR2T10, CC2D1A, CCNDBP1, SLC10A1, USF1, CCDC66, ELOVL7, PON3, TPBG, RAE1, AMN, NGLY1, BTD, DCAF1, FAM107A, PAX4, NKIRAS1, RFTN1, SLC25A16, GRM7, KLF10, PUS7, ANO10, ANXA8L1, CD164, GRB2, ADCK2, INKA1, CRLF3, KIF15, RSPO2, ARHGEF3, CDK12, VTI1B, GPC5, GLE1, CEMP1, MYL3, CHDH, SLC26A6, IQCF3, KCNQ5, FGD5, SEMA3G, ZNF445, GPR137, MXD4, CFAP68, C11orf52, GRK1, CYP2A13, METTL6, NALF1, EYA1, PCDH9, CMTM6, OR52B4, HEATR5A, DNMT3B, RBM5, CDK7, MAP4, CAMK1, UBE2E2, PDE6B, NINL, AKAP13, ATP6V1C1, KDM7A, OR4K2, RAD54L2, BUD31, SRRM3, LRRC74A, TMEM40, BRAF, FZD9, DBF4, CATSPERZ, TECR, FERMT3, ZNF501, DNA2, BACH2, KLHDC2, GON4L, ANP32E, MKRN2, PDAP1, CLIP2, STRBP, IQCF2, RIT1, ACVR2B, MRPS25, RPSA, ERBIN, DHX30, FAM25G, MAP4K5, UCN2, CYP2F1, CNTN6, MORN3, HSDL2, MED1, SLC22A14, STMN2, GARIN5A, CDC42BPB, KAT2B, ORAI1, ARL8B, ZSCAN25, UQCRC1, MDGA2, SHISA5, RPL14, CCR1, HIGD1A, ATG5, TTC7B, PRLR, TPST1, COL9A1, PCSK5, KRABD1, VMP1, TCF3, JOSD2, CARD6, RPL37, OR2T27, MLXIPL, PTPN12, GNL3, KIAA1958, FAM217B, MTMR14, ZNF705G, RHEB, OR2T29, ARHGAP45, EMC10, CLSTN2, PIK3CB, SLC24A3, GJB7, LRRIQ3, GPATCH2L, IDH3B, UQCR11, SEC22C, VEGFB, ATRIP, TMEM120B, CACNA2D3, FUT8, ACAA1, N4BP2, C6orf163, LIMD1, ROS1, OR4M1, RUMY2, TMEM42, CLEC2L, SLC26A4, MBD3, BOLA2B, STAG1, XYLB, THUMPD3, RUBCN, CEP85L, KLF15, MYL5, CST11, UBR1, ONECUT3, RTP3, CA14, C20orf203, UBXN7, CAND2, MEX3D, NME6, ZNF619, ACOX2, ZNF117, EXOSC7, DICER1, NEK10, DAG1, SRPK2, CCDC13, ZC3HAV1, ANO2, SCHIP1, UBL4B, FAAP20, IP6K1, SNX14, BCAT2, SRGAP3, CDCP1, ZNF394, TEX22, CELSR3, ARF5, ARHGEF7, FBXO27, SETMAR, FRMD4B, SLITRK1, SLC6A20, TEX29, ARPP21, KIAA1143, EIF3E, HSPB2, TMPPE, OPCML, TAMM41, ZNF789, SLC6A18, CX3CR1, SGO1, MST1, POLR1E, CDH26, MST1R, SBNO2, ATP5MC2, ZNF662, NUDT2, NCKIPSD, RSBN1L, TADA3, ATXN3, CORO1A, ANKRD28, PHF7, TLR9, TRDN, NDUFB2, CFAP418, LRRC4B, TREX1, GEM, SEMA3F, FBXL20, ABHD5, MME, ITIH4, SMIM8, ATP11A, POLR2E, CAMKV, NDUFB7, BHLHE40, LIMA1, THRB, C5, CA1, ZNF852, COPRS, KIAA1549, DNAJC4, RBSN, TRIM24, DLEC1, FAM220A, GLYCTK, CNIH1, NANOS3, ARPC1B, AMIGO3, OR4K5, ALAS1, LRRC3B, MYD88, ARMC10, ASPDH, ZBTB47, SLX1A, OR6S1, GOPC, LRRN1, PM20D2, CPSF4, BRMS1L, TMEM245, FKBP2, ZNF705B, ZNHIT1, ATP4B, OXSM, TGM4, NRF1, ZNF783, DOCK3, OR4Q3, EXOG, TRAK1, GAS6, AHNAK2, IQCF1, TMA7, PRKCZ, BSN, PTPN23, TRMT5, CNTN3, CRBN, TMEM89, FBXL13, ATP6V0C, ADAM21, CCDC125, CST8, LSMEM2, ZC3HAV1L, COL4A1, RBP1, NR2C2, ZSWIM4, LRRN3, MAGI1, TRAIP, DDHD1, COL19A1, SEH1L, KCNK4, WNT7B, BAZ1B, UNC13B, NICN1, KCNA5, MARK3, DENND5A, RRP9, LMOD3, PPP1R1C, CNTN4, TFDP1, RALGPS1, SRSF12, PLA2G10, PRAME, ATL1, PARP3, SLC2A3, TFDP2, ASB15, NTN3, RNPEP, ZKSCAN5, PPP1R14B, EPB42, CHURC1-FNTB, TRUB2, RALGAPA1, DUSP7, FBXW12, HACL1, TTC21A, COLQ, PTCD1, LRFN5, BAD, TRIM48, NISCH, RAB5A, CCNB1, ITIH3, UBP1, FAM186A, TMEM62, EFCAB11, SLC4A7, ZNF860, RNASE3, ATP5ME, ACOT1, ZNF462, PTPRG, IL17RB, KGD4, GLT8D1, CCDC51, DENND2A, GARIN1A, ITIH1, DEFB4A, ATP5MF, LSM3, IL5RA, FLNB, FIS1, ANGEL1, RNF123, EPM2AIP1, KHDC4, SPCS1, IRAK2, PRSS50, SHFL, MLH1, PRDX5, GPD1L, MANF, CNOT10, RDH12, ARL6IP5, TMEM255B, CACNA2D2, HACE1, PDPK1, ZNF655, WDR82, ZNF35, ZBTB5, SMKR1, ESRRA, OR2A1, SS18L2, PLXNB1, CFAP20DC, GPX1, TASOR, LRRFIP2, GALNT15, ASH1L, FBXO33, IL20RB, NOBOX, POC1A, TTC9, LHFPL4, PPP1R3D, ULK4, ZNF282, HDAC2, CMC1, LTF, TES, DAZL, PRKCD, TAF9

Column: pone.0176659.s013.xlsx-B_p-Value_0_01-Unnamed_0
Genes (147): CSRNP1, CCR3, CNOT10, RPUSD3, ATG7, VGLL4, SLC4A7, MLH1, BRME1, RTP3, SACM1L, ALAS1, FBXW12, TMEM40, MTMR14, RAD54L2, ZNF385D, SHISA5, CRBN, AZI2, STAC, FBXL20, DYNC1LI1, SLC25A16, NR2C2, TTLL3, FANCD2OS, SNRK, METTL6, OGG1, KRABD1, LIMD1, TMEM89, EPM2AIP1, ARPC4, ZNF852, UBE2E1, TNNC1, BTD, SH3BP5, EFHB, CMTM8, LRRC2, HRH1, ZNF502, NISCH, ULK4, DOCK3, TKT, HIGD1A, PBRM1, NANOS3, CPNE9, ZNF501, MKRN2, KAT2B, CAPN7, PFKFB4, RBM6, PUS7, TRAK1, SETD5, ATRIP, CMTM7, UQCC5, SPCS1, CAND2, TADA3, GLYCTK, ZCWPW2, TLR9, DCAF1, CCDC51, ANKRD28, CMC1, SEMA3G, EAF1, XYLB, RBSN, ITPR1, DNAH1, ABHD5, SLC25A38, EDEM1, WDR48, ENTPD3, RPSA, DAG1, LTF, MED1, ZNF860, XIRP1, ARL8B, SGO1, NR1D2, KIAA1143, LARS2, CCDC66, BRPF1, CYP8B1, GLB1, RAF1, KIF15, MRPS25, ACKR2, DCP1A, HACL1, LHFPL4, TEX264, CC2D1A, ZSWIM4, CAMK1, CKB, TSEN2, SUMF1, CDK12, TMA7, WDR82, CRTAP, TRIM71, MKRN2OS, TWF2, SRPK2, IRAK2, TMPPE, MON1A, CCDC13, ARHGEF3, GLT8D1, NEK4, COLQ, PPM1M, CRIPTO, SUSD5, DNA2, CMTM6, SLC26A6, TREX1, GNL3, BSN, GPD1L, CNTN4, PLCL2, CCR8, VHL, TRANK1, WNT7A

Column: pone.0176659.s013.xlsx-C_p-Value_0_001-Unnamed_0
Genes (37): CMTM8, CAND2, AZI2, ULK4, CMC1, CCDC13, ARPC4, VHL, XYLB, LHFPL4, HRH1, EAF1, BSN, CNOT10, METTL6, SNRK, LIMD1, SGO1, SH3BP5, CCDC51, CAPN7, ACKR2, SACM1L, TMEM40, WDR82, ATRIP, SLC25A38, ABHD5, TRIM71, HIGD1A, IRAK2, SETD5, MON1A, TMA7, ZCWPW2, SUSD5, CYP8B1

Column: pone.0176659.s013.xlsx-D_Cluster_2_Genes-Unnamed_0
Genes (23): NINL, TRANK1, ZNF831, TERT, TMEM255B, GPC5, SLC6A18, GAS6, ALAS1, MED6, WDR82, GLYCTK, SLC6A19, TFDP1, GPC6, NALF1, MLH1, ATP11A, ATP4B, PRLR, ADAM20, GRK1, OR52B4

Column: pone.0176659.s013.xlsx-G_Table-Patient_Group
Genes (251): OPCML, ITPR1, CDK7, TWF2, PRPF3, ENTPD3, LRRN1, RPRD2, CORO1A, PLA2G10, CLIP2, GON4L, ORAI1, GLB1, ZBTB34, NR2C2, THRB, CNTRL, EIF1B, ZNF662, STAG1, RBM47, SHFL, NUP210, CDH26, NME6, ASH1L, EMC10, ZBTB5, PIK3C2G, LARS2, URM1, CENPH, SFMBT1, COL6A2, DAZL, SCN11A, SRGAP3, ALAS1, IP6K2, FANCD2, FAM217B, MLH1, BOLA2B, OR4Q3, SOAT2, RNPEP, SPCS1, CELSR3, GRM7, SLX1A, LRRFIP2, SWI5, CLASP2, LHX2, IP6K1, TNIK, STRBP, CTNNAL1, PARN, SUMF1, SLC38A3, TRANK1, PPP1R1C, UTP6, GPX4, SEMA3B, IQCF1, OR4K2, DENND5A, STAC, EMP1, IQCF5, NANOS3, GABRD, IQCF3, LRRC4B, TRAIP, ULK4, SETMAR, GALNT15, CACNA1D, PHF7, CFAP20DC, PBX3, DNA2, TNNC1, DOCK3, CRLF3, RBM6, OR4M1, LHFPL4, CIMIP7, MORN3, RPL37, OR52B4, SMIM14, SEMA3F, TAF9, TFDP2, DNAH1, GNAI2, NCKIPSD, TBC1D5, OR4K1, ZNF44, KHDC4, KGD4, TECR, GLT8D1, NUDT2, CC2D1A, TLR9, PPARG, THUMPD3, FAAP20, KIAA1958, RHOA, VGLL4, ATP5MC2, ZBTB8A, ATF7, MAGI1, TET1, ANO2, HDAC11, STIMATE, TRUB2, ERCC8, TSLIG1, BAP1, POLR2E, ARHGAP45, EXOG, TREX1, ASPDH, MRPS25, RAD17, MOBP, ZSWIM4, DNMT3B, NDFIP1, RIT1, HSDL2, CAPN7, SBNO1, OSBPL10, FAM186A, FBXL20, PAK2, BFAR, ELOVL7, TMEM245, VMP1, GPX1, RBM5, ANKRD28, SYT11, IL20RB, PLXNB1, GNL3, PIK3CB, C7, PBRM1, LIMA1, POLR1E, RBSN, SLC27A4, FANCD2OS, ATRIP, SHISA5, C5, ANO10, GNAT1, JOSD2, GASK1A, IFRD2, TMEM41B, CYP2A13, SLC25A16, NCOA3, ACVR2B, CERCAM, CACNA2D3, PALM2AKAP2, CDK12, TMA7, UNC13B, FBXL2, SPINK8, CNTN6, NISCH, COPRS, CRIPTO, SETD5, ELF3, BCAT2, NDUFB7, GPBP1, CCDC51, UBE2E2, CERS4, GRHPR, PPM1M, SBNO2, PFKFB4, KRABD1, FBXW12, GRB2, CYP2S1, KDM2B, LRRC2, POC1A, PIGX, SH3BP5, C20orf203, NEK10, CYP2F1, WDR82, CARD6, LIMD1, CSAD, NEK4, PLCL2, RBBP4, COQ4, UBXN7, IQCF2, CCDC125, PTBP3, GLYCTK, OR4K5, UQCC5, SATB1, RALGPS1, GARIN5A, FBXO27, CSPG5, BRME1, SRGAP2B, MAP4, PRKCZ, KIF24, ZNF385D, PPP1R3D, LSMEM2, RFTN1, MED1, TMEM120B, COMMD7, SEMA3G

Column: pone.0176659.s013.xlsx-H_Genegroups-A_Losses_G1_G3
Genes (107): TMA7, SRGAP3, PPARG, CFAP20DC, UBE2E2, FBXL2, PLXNB1, NR2C2, OSBPL10, GLYCTK, IQCF2, EIF1B, PPM1M, CACNA1D, TBC1D5, SPCS1, MLH1, HDAC11, SEMA3G, RFTN1, FANCD2, BAP1, IP6K1, NUP210, PLCL2, RBM5, ULK4, RBSN, ZNF385D, TNNC1, ENTPD3, TREX1, SPINK8, GLT8D1, CACNA2D3, SUMF1, THUMPD3, TWF2, GRM7, FANCD2OS, DOCK3, TRANK1, UQCC5, KRABD1, NEK10, MAGI1, ITPR1, POC1A, PHF7, TLR9, PBRM1, SETMAR, LHFPL4, CIMIP7, NME6, IQCF5, TRAIP, ZNF662, GPX1, GALNT15, ACVR2B, SH3BP5, CSPG5, CAPN7, VGLL4, CELSR3, RBM6, LRRC2, IQCF3, CCDC51, MOBP, DNAH1, MAP4, DAZL, ALAS1, MRPS25, SFMBT1, THRB, LIMD1, CNTN6, CRIPTO, IP6K2, FBXW12, LRRN1, SETD5, EXOG, RHOA, IQCF1, GNL3, ATRIP, WDR82, GLB1, STIMATE, ANKRD28, SHISA5, ANO10, LRRFIP2, NEK4, STAC, SCN11A, NCKIPSD, NISCH, SATB1, LARS2, PFKFB4, GASK1A, CLASP2

Column: pone.0176659.s013.xlsx-H_Genegroups-B_Losses_G1
Genes (79): CENPH, SYT11, SHFL, ZNF44, ASPDH, ORAI1, ELF3, RPRD2, EMC10, CCDC125, ASH1L, CERS4, CDK7, NANOS3, GARIN5A, SLC25A16, GPBP1, CRLF3, PIGX, PARN, COPRS, CYP2F1, RIT1, KDM2B, BFAR, CORO1A, TMEM41B, MORN3, CLIP2, LIMA1, FBXL20, PAK2, C20orf203, TET1, NCOA3, CYP2A13, RBM47, RBBP4, CC2D1A, BOLA2B, PLA2G10, RAD17, FAM186A, TECR, UBXN7, TAF9, DENND5A, STAG1, UTP6, NDUFB7, DNA2, KGD4, ZSWIM4, DNMT3B, BRME1, SLX1A, COMMD7, GON4L, LRRC4B, ZBTB8A, CDK12, TSLIG1, TMEM120B, VMP1, FBXO27, KHDC4, ATF7, MED1, SBNO1, GRB2, SMIM14, CYP2S1, BCAT2, PIK3CB, JOSD2, RNPEP, ATP5MC2, PRPF3, TFDP2

Column: pone.0176659.s013.xlsx-H_Genegroups-C1_Losses_G3
Genes (23): HSDL2, STRBP, NUDT2, PALM2AKAP2, ZBTB5, UNC13B, POLR1E, SLC27A4, KIAA1958, KIF24, GRHPR, TMEM245, CERCAM, COQ4, CTNNAL1, ZBTB34, LHX2, PBX3, SWI5, URM1, CNTRL, C5, TRUB2

Column: pone.0176659.s013.xlsx-H_Genegroups-D1_Losses_G1
Genes (7): IFRD2, GNAI2, SEMA3B, SEMA3F, GNAT1, SLC38A3, LSMEM2

Column: pone.0176659.s013.xlsx-H_Genegroups-D2_Gains_G3
Genes (22): CSAD, PIK3C2G, CARD6, ANO2, OR52B4, PRKCZ, CDH26, SOAT2, GABRD, PPP1R3D, RPL37, ERCC8, COL6A2, C7, POLR2E, FAM217B, SBNO2, GPX4, EMP1, ARHGAP45, ELOVL7, FAAP20

Column: pone.0176659.s013.xlsx-H_Genegroups-E_Losses_G1
Genes (5): OR4M1, OR4K2, OR4K5, OR4K1, OR4Q3

Column: pone.0176659.s009.xlsx-A_Genes_Top_20-Unnamed_0
Caption: G2 were excluded from comparative CNA analyses between grade G1 and grade G3 tumours (**S9 File**)  CNA genes present in at least 20 tumours (Top 20).A: enlists all CNA genes present in at least 20 tumours (columns described alike S2 File), subdivided into 3 subtables: B: contains only CNA genes with losses in at least 20 tumours but no CNA gains in any of these tumours, C: contains at least 20 HRO tumours having a gene gain but no one a gene loss, and D: contains CNA genes that are lost in some HRO tumours and gained in others.(XLSX)  Click here for additional data file
Genes (313): NUP210, DLEC1, ARIH2, SPCS1, CIMIP7, CCR3, C3orf62, COLQ, OXSR1, TBC1D5, NCKIPSD, ALAS1, ARL17A, TLR9, PCDHB9, OGG1, DEFB105A, DEFB103A, PPM1M, EMC3, CMTM7, ZNF619, BRPF1, LRRN1, LRRC2, ZNF501, DALRD3, PHF7, LRRC37A2, INKA1, MKRN2, SLC25A20, GLB1, SEMA3G, TSEN2, TMA7, DEFB107A, PDCD6IP, CDHR4, SYN2, FAM86B1, EAF1, SLC25A2, SLC4A7, RAD54L2, SRGAP2B, KRABD1, DEFB104A, KLHL18, WNT7A, EOMES, FAM194C, CCDC71, ENTPD5, CSPG5, CRTAP, EIF1B, LRRC37A, KIAA1143, MST1R, FAM90A7, PCDHB5, DOCK3, CAMKV, DNAH12, AMT, KLHDC8B, HESX1, ITPR1, CMC1, KAT2B, TRANK1, LIMD1, ATP2B2, SMARCC1, APPL1, XYLB, THRB, ELP6, ZNF385D, NBPF8, EXOG, FANCD2, NDUFAF3, SFMBT1, PXK, DNAH1, FHIT, PBRM1, PCDHB12, DCAF1, PCDHB7, PCDHB11, SACM1L, PCDHB4, TTLL3, GADL1, CAND2, IQCF2, CACNA2D3, PCDH11X, OXNAD1, TMEM40, GLYCTK, IMPDH2, ACKR2, UBA7, MAGI1, PLCL2, RFTN1, RAF1, PDE12, TCTA, POC1A, LAMB2, PRRT3, CCR2, PCDHB15, PCDHB8, CNOT10, SUMF1, RBSN, PPARG, SGO1, CAMK1, LRRFIP2, WDR48, LARS2, CRELD1, CCDC13, PCDHB2, MON1A, ZNF197, SLC26A6, PLXNB1, CAMP, AZI2, ACVR2B, ZCWPW2, UQCC5, PCDHB14, UGT2B17, HACL1, TAF7, MKRN2OS, IL17RD, STIMATE, CAPN7, ZNF589, KIF9, VGLL4, NME6, KCNH8, USP4, ZNF660, RBM6, DYNC1LI1, SLMAP, SETD2, RPP14, PTPN23, GASK1A, ZNF35, ARPC4, JAGN1, RBM5, ITGA9, FANCD2OS, ARF4, NEK10, PCDHB16, SPINK8, CELSR3, NR2C2, COL7A1, RHOA, MAP4, WDR6, RPL14, TAMM41, GGTLC2, ANKRD28, MLH1, ZNF860, LIN52, SETMAR, DEFB4A, MRPS25, DHX30, NICN1, ABHD5, SNRK, CACNA1D, KIF15, HIGD1A, TMPPE, LHFPL4, TMEM89, PCDHB6, ULK4, BTD, RPUSD3, ANO10, SATB1, RFT1, CCDC174, WDR82, GLT8D1, SHQ1, EPM2AIP1, IQCF3, GRM7, P4HTM, UCN2, ERC2, QRICH1, ENTPD3, MYD88, IL17RC, RUMY4, STAC, TAFA5, CCDC51, ARHGEF3, CMTM6, OSBPL10, NISCH, TNNC1, GPX1, RASA3, SCAP, ASB14, RBMS3, DEFB130A, TTC21A, CDC25A, PRKAR2A, MYRIP, ZNF662, PCDHB13, PPIAL4G, IP6K2, CEP72, DAG1, GOLGA4, ARL8B, CRIPTO, ATRIP, PCDHGA1, UBE2E2, GNL3, CIDEC, TRAIP, IL17RE, SCN11A, UQCRC1, USP19, PCDHB3, ACAA1, BSN, IP6K1, PCDHB10, BBOF1, DEFB106A, PFKFB4, EFHB, SH3BP5, ZKSCAN7, CNTN6, EXOC3, TADA3, PCDHGA2, UBE2E1, TWF2, DAZL, ALDH6A1, ARPP21, GOLGA6L6, CLASP2, BAP1, IQCF1, HRH1, NPAP1, SPAG11A, DPH3, TREX1, SRGAP3, FLNB, SUSD5, OR4N4, ATG7, CPNE9, TPPP, MTMR14, CYP8B1, CCR8, NEK4, ZNF502, SHISA5, FBXW12, CNTN4, CRBN, IHO1, EMB, SETD5, ARL17B, DENND6A, SLC9A3, IQCF5, GALNT15, HDAC11, CFAP20DC, POTEB2

Column: pone.0176659.s009.xlsx-B_Genes_Top_20_loss-Unnamed_0
Genes (263): APPL1, MYRIP, ARPP21, TTC21A, RAF1, NEK4, SETMAR, NUP210, HDAC11, KIF15, SLC26A6, COLQ, SETD2, MKRN2OS, NEK10, SLMAP, TREX1, DLEC1, IQCF3, PTPN23, PLXNB1, INKA1, CAMK1, DAG1, ZNF35, KIF9, SACM1L, NCKIPSD, SPCS1, CIMIP7, POC1A, HACL1, ULK4, GRM7, TCTA, CACNA1D, IQCF1, CRIPTO, NDUFAF3, CNTN6, DHX30, MTMR14, SLC4A7, CMC1, BBOF1, EIF1B, PHF7, CAND2, IQCF5, EAF1, ENTPD5, UCN2, GADL1, HRH1, ZNF619, SPINK8, OXSR1, CDHR4, USP4, SATB1, LAMB2, TADA3, CMTM6, CELSR3, IMPDH2, RBMS3, ARHGEF3, CIDEC, BTD, ITGA9, MLH1, NME6, CRELD1, PDCD6IP, DAZL, PFKFB4, PDE12, MAGI1, NR2C2, LARS2, EMC3, DNAH12, ITPR1, RPUSD3, ERC2, CNOT10, SHISA5, CCR2, ZNF501, BRPF1, NISCH, STAC, DENND6A, TSEN2, PLCL2, LRRN1, SCAP, USP19, GOLGA4, CCDC13, RFT1, ARF4, UQCRC1, RPP14, CSPG5, PXK, SEMA3G, TBC1D5, FAM194C, RBM5, ALDH6A1, ANKRD28, UBE2E1, ZNF660, ARL8B, HESX1, CACNA2D3, GNL3, LRRC2, ELP6, ARIH2, GPX1, EFHB, STIMATE, KAT2B, IL17RE, AMT, LIMD1, DALRD3, ZNF860, CCR8, ACKR2, CMTM7, RAD54L2, TTLL3, CLASP2, CCDC51, FHIT, TMEM89, ZNF385D, CRTAP, SLC25A20, ZCWPW2, SGO1, FANCD2, RPL14, LIN52, ZNF197, IP6K2, TMA7, RHOA, PRRT3, ZNF589, OGG1, BAP1, CYP8B1, EOMES, TWF2, CAPN7, ATRIP, P4HTM, RBM6, TAMM41, KLHDC8B, KCNH8, CDC25A, PPARG, CCDC71, SMARCC1, WNT7A, ASB14, MKRN2, IHO1, SETD5, HIGD1A, RBSN, MYD88, EXOG, DOCK3, OSBPL10, CAMKV, ARPC4, UQCC5, SYN2, CAMP, FANCD2OS, SFMBT1, THRB, NICN1, VGLL4, ATG7, TNNC1, C3orf62, PPM1M, MRPS25, LRRFIP2, ALAS1, ATP2B2, TMEM40, BSN, PBRM1, MAP4, IQCF2, SNRK, DNAH1, WDR82, ANO10, GALNT15, SHQ1, TRANK1, TMPPE, SUMF1, UBE2E2, SCN11A, RFTN1, ACVR2B, GLYCTK, ZKSCAN7, UBA7, ACAA1, TRAIP, GASK1A, CCR3, DPH3, CCDC174, IP6K1, COL7A1, IL17RC, EMB, CRBN, XYLB, EPM2AIP1, TLR9, GLB1, KLHL18, SUSD5, IL17RD, ZNF502, CNTN4, WDR48, CFAP20DC, FBXW12, ENTPD3, AZI2, LHFPL4, DYNC1LI1, ZNF662, CPNE9, QRICH1, KRABD1, KIAA1143, JAGN1, DCAF1, SH3BP5, WDR6, MON1A, OXNAD1, GLT8D1, FLNB, SRGAP3, MST1R, ABHD5, PRKAR2A

Column: pone.0176659.s009.xlsx-C_Genes_Top_20_gain-Unnamed_0
Genes (39): TPPP, GOLGA6L6, EXOC3, SLC9A3, DEFB105A, DEFB107A, PCDHB8, CEP72, DEFB104A, PCDHGA2, PCDHB3, PCDHB16, PCDHB4, PCDHB11, PCDHB10, PPIAL4G, SPAG11A, FAM90A7, PCDHB13, NBPF8, DEFB106A, PCDHB7, PCDHB12, PCDHB9, PCDHB14, POTEB2, SLC25A2, PCDHB5, SRGAP2B, DEFB103A, TAFA5, GGTLC2, PCDHGA1, PCDHB6, NPAP1, RUMY4, PCDHB2, TAF7, PCDHB15

Column: pone.0176659.s009.xlsx-D_Genes_Top_20_Mixed_Type-Unnamed_0
Genes (17): SPAG11A, DEFB104A, ARL17B, GOLGA6L6, EMB, DEFB106A, DEFB103A, FAM90A7, UGT2B17, POTEB2, ARL17A, DEFB105A, LRRC37A, DEFB4A, LRRC37A2, DEFB107A, OR4N4

Column: pone.0176659.s011.xlsx-A_All_pathways-Unnamed_0; pone.0176659.s011.xlsx-B_Most_common_pathways-Names
Caption: whose CNA genes are at least present within 2 HRO tumours (Table B in **S11 File**)  Pathways of assigned CNAs present in at least 20 HRO tumours.CNA genes enlisted show CNAs in at least 20 HRO tumours assigned to at least one KEGG-Pathway. "1" describes the linkage between CNA genes and associated pathways. A: enlists all KEGG pathways. B: enlists the most common KEGG pathways. Column N depicts the sum of pathways regarding each CNA gene (i.e. the number of pathways linked with that gene). Furthermore, column O and P mark whether a CNA gene is a driver or a tumour suppressor gene.(XLSX)  Click here for additional data file
Genes (28): ENTPD3, ATP2B2, ITGA9, CCR3, RHOA, ARPC4, CCR2, FHIT, ITPR1, MLH1, NME6, CACNA2D3, APPL1, CACNA1D, ACVR2B, RAF1, TNNC1, WNT7A, KAT2B, FLNB, CDC25A, LAMB2, CCR8, PPARG, ENTPD5, HDAC11, HRH1, IMPDH2

Column: pone.0176659.s014.xlsx-A_HRO201-Unnamed_0; pone.0176659.s014.xlsx-B_Full-Unnamed_0; pone.0176659.s014.xlsx-C_Excerpt-Names; pone.0176659.s002.xlsx-M_G1_G3-Unnamed_0
Caption: patient, see Table A in S1 File. Thus, gene set HRO201 (Table B in **S14 File**)  Gene set HRO201 in respect to HRO and Swiss cohort data.A: Gene set HRO201 differentiates HRO Fuhrman G1 and G3 tumours. Swiss cohort data are enlisted as well. Columns are: Gene name (column A), Chromosome (column B), Cytoband (column C), Pathway affiliation (columns D-G), Subgroup (column H, whether CNAs of genes are more likely G1-related than G3-related). The rest of the columns describe the data sets. See as well Table B and C in S16 File and Fig 10 in the manuscript. B: This table encloses raw data used to generate the correlation-matrix leading to figure S1 Fig regarding the assigned patients-groups (Fig 10 enclosed in the manuscript and Table A in S16 File). Patient IDs of ccRCC tumours studied in Table C and Figure D in S16 File and S1 Fig are coloured in yellow in Table B in S14 File. C: This table encloses raw data used to generate the correlation-matrix leading to S1 Fig representing restricted patient-groups. D: This CNA heatmap generated by unsupervised hierarchical clustering (average linkage and Euclidian distance) represents CNA HRO201 gene assignments by displaying a subset of HRO and Swiss tumour samples (see colouring of patient IDs in Table B in S14 File) in contrast to all HRO ccRCC tumours and to both HRO and Swiss tumour data sets (Fig 10 of the manuscript).(XLSX)  Click here for additional data file
Genes (180): PIGH, LHX2, ARPC1A, TSLIG1, GNAI2, CLIP2, ATF7, CEP85L, TMEM41B, SS18L2, SMIM8, EMC10, ZNF445, ZNF282, ITIH3, OR4K2, TRIM71, RDH11, CDC42BPB, FAM25G, NR6A1, OR2T27, GON4L, DNA2, KGD4, BOLA2B, ZSWIM4, NKTR, MDGA2, GABRR1, DCP1A, BCAT2, CRLF3, SYT11, NOBOX, CLEC2L, TET1, CFAP418, VHL, SLC25A38, TMEM120B, PKIA, SLC26A4, ANXA8L1, RBM38, NDUFB7, FRMD6, PRPF3, GARIN5A, KIAA1958, FBXL13, SEMA3B, GCC1, CC2D1A, DDHD1, KDM2B, TRDN, KIAA1549, GJB7, SLX1A, URM1, RAE1, TTC9, PTBP3, XRCC3, LRRIQ3, KIF24, VTI1B, ZNF44, TEX22, BFAR, ARG2, ZC3HAV1L, RPL10L, CKB, NUDT2, ERBIN, HSDL2, KCNQ5, CYP2A13, CERCAM, LRFN5, UNC13B, IRAK2, RIT1, NACC2, FUT8, CYP2S1, GPR132, FSCN3, ARMC10, NAMPT, ACOT1, FBXO27, GRB2, ASH1L, KHDC4, METTL6, BHLHE40, FMC1-LUC7L2, OR52B4, CMTM8, NAPEPLD, CYP2F1, RBM47, TRMT61A, RDH12, ATP5MC2, RPL15, STAG1, GPX2, BRME1, COPRS, DBF4, OR2T35, DENND5A, ITIH4, LRRC74A, UTP6, SMOC1, ASZ1, ZNF292, CACNA2D2, C6orf163, IFRD2, ANGEL1, TGM4, RNPEP, CST11, ORAI1, TKT, MORN3, ZC3HAV1, WNT7B, ARF5, CDK12, ASPDH, JOSD2, PM20D2, SLC25A16, ZNF852, TMEM42, FLRT2, COQ4, C20orf203, COMMD7, ZBTB8A, CST8, LSMEM2, SBNO1, CERS4, SMIM14, SLC27A4, TRUB2, SLC38A3, VMP1, SLC25A40, SHFL, TPBG, ZFYVE21, CORO1A, UBXN7, PBX3, PARN, SEMA3F, ELF3, NANOS3, DNMT3B, NDFIP1, LRRC4B, ZBTB47, RBBP4, TFDP2, FBXL20, MED1, TECR, CBLL1, GNAT1, PAX4, SEC22C

Column: pone.0176659.s014.xlsx-B_Full-Unnamed_1; pone.0176659.s014.xlsx-C_Excerpt-Cluster
Genes (6): C4A, C2, C5, C7, C6, C3

Column: pone.0176659.s008.xlsx-A_9q34_11-Unnamed_0
Caption: show CNAs of selected HRO tumours. Corresponding data are available at Table F in **S8 File**  Selected chromosomal loci specified by CNA gene assignments.These tables contain ten subtables that categorize individual genes at specific chromosomal loci enlisted in a format similar to S2 File and one overview-table of those 10 chromosomal loci.(XLSX)  Click here for additional data file
Genes (29): KYAT1, SPTAN1, GPR107, PTPA, FNBP1, TRUB2, SWI5, BBLN, NIBAN2, DNM1, TBC1D13, GLE1, CRAT, COQ4, CERCAM, DOLPP1, GOLGA2, ODF2, ENDOG, HMCN2, IER5L, LCN2, CIZ1, ASS1, ZER1, SPOUT1, SLC27A4, DYNC2I2, URM1

Column: pone.0176659.s008.xlsx-B_16p11_2-Unnamed_0
Genes (98): SBK1, CD19, STX1B, ITGAD, NPIPB7, MYL11, DCTPP1, ATXN2L, MVP, TBX6, BCKDK, FBRS, IL27, ZNF843, NFATC2IP, NPIPB6, AHSP, SULT1A2, ASPHD1, TLCD3B, SEPHS2, FIMP1, COX6A2, ALDOA, ZNF785, PRR14, TP53TG3C, DOC2A, NPIPB9, ZNF48, ZNF668, HSD3B7, APOBR, NUPR1, CD2BP2, ZNF689, RABEP2, KCTD13, KRABD5, SPN, FBXL19, YPEL3, EIF3C, CTF1, TP53TG3D, TGFB1I1, BCL7C, PYDC1, CLN3, SULT1A4, SLX1A, PRSS8, SEZ6L2, ARMC5, ZG16, INO80E, CDIPT, BOLA2B, SETD1A, QPRT, FUS, TUFM, SLC5A2, PRRT2, LAT, SH2B1, CORO1A, TAOK2, ZNF771, KIF22, SGF29, PPP4C, ORAI3, RUSF1, KAT8, ATP2A1, HIRIP3, STX4, PYCARD, SLX1B, EIF3CL, VKORC1, ITGAL, BOLA2, TMEM219, TRIM72, PAGR1, TP53TG3, ITGAM, SPNS1, ZNF688, ZNF646, SULT1A1, PRSS53, MAZ, C16orf54, PRSS36, TBC1D10B

Column: pone.0176659.s008.xlsx-C_19p13_12-Unnamed_0
Genes (27): OR7C2, SLC1A6, ADGRE3, PALM3, TPM4, CIB3, C19orf67, IL27RA, HSH2D, PODNL1, PKN1, CLEC17A, DDX39A, SAMD1, RAB8A, GIPC1, RLN3, BRME1, CYP4F22, ASF1B, CC2D1A, PRKACA, DNAJB1, TECR, PGLYRP2, NDUFB7, PTGER1

Column: pone.0176659.s008.xlsx-D_9p13-Unnamed_0
Genes (20): NUDT2, TOMM5, GRHPR, SPMIP6, FRMPD1, FAM219A, KIF24, MYORG, RNF38, ZBTB5, CCL19, FBXO10, RUSC2, DCAF10, POLR1E, TRMT10B, DNAI1, SLC25A51, MELK, EXOSC3
